Paper: PMC12221724
Gene lists read by software from the paper's tables and supplementary files (Rummagene). Names were converted to human gene symbols, whatever the organism studied; row order is not kept.

Column: mmc1.pdf-28-MYO7B; mmc2.pdf-35-MYO7B
Genes (99): CA4 AICDA USP18 IFIT2 IFIT3 CMPK2 EPSTI1 IRF7 HPD DDX60 SLC1A3 FAP HES4 VSIG10L HERC5 ISG15 ANGPTL2 AGRN IFT56 SERPING1 BATF2 IFI44L IL18RAP ADGRV1 HOXB13 CRYBA4 CCL8 IL1RN PLSCR2 TMT1B P2RY14 OAS3 KLHL34 SCIN MX1 GBP3 CPNE5 NPNT CBY2 JUP DHX58 TFF1 PLA2G4C CCL2 DPPA2 FCER1A C2CD4A CIMAP1A FHAD1 NRXN1 RIN2 NCCRP1 IFI44 CIROP PRDM14 GPR84 IL27 OAS2 TRNP1 ETV7 ALPL NPTX1 IFI27 OASL RIGI GDF5 DDX60L IFI6 TMEM252 CACNA1D DEFB1 TTLL8 KLHL31 SHROOM4 OAS1 ADAMDEC1 ATF3 CASP5 SIGLEC1 MR1 SCN3B TMC2 APOL6 MYO10 RSAD2 MARCO PTX3 GSG1 CADM4 SCX BCL2L14 IL22RA2 APOBEC3A IFIT5 IFIT1 FCGR1A MX2 TFPI2 PODXL
